Paper: PMC11057093
Gene lists read by software from the paper's tables and supplementary files (Rummagene). Names were converted to human gene symbols, whatever the organism studied; row order is not kept.

Column: 12872_2024_Article_3858.nxml-Table_1-Unnamed_0
Genes (5): CCL2, GAPDH, CXCL1, ICAM1, CXCL8

Column: 12872_2024_3858_MOESM1_ESM.xlsx-Supplementary_Table_1-Unnamed_7
Genes (591): PKP2, HOXA5, NCKAP1, DNAJC6, OSGIN2, GDF7, NUDCD2, CCDC71L, WSB1, GAB1, KITLG, BHLHE40, PIP4K2A, CEP63, F2RL2, TBXA2R, CREM, FAM43A, ADAMTS1, PHLDA1, SHISA3, ASNS, DUSP10, MBD4, NEK6, SH3RF3, GKAP1, RALGPS2, ZDHHC21, TBC1D4, VAMP2, SNX21, DLC1, ENO1, SLC6A6, TXNIP, TACC2, SLC7A11, MTPN, JDP2, CYP1A1, STC1, RNF144B, TUBB2B, STEAP2, PXDC1, STX3, PAWR, VGLL4, DUSP16, RALGAPA2, CD2AP, UGCG, GADD45A, GDF15, SOD2, PLAUR, RUBCN, SHANK3, TNFSF10, RPS10, RFTN2, SYNJ2, BRWD1, GABPB1, AMOTL2, TM4SF1, RPGR, ZNF114, ABI2, GATA3, KAZN, EPHB1, NRARP, PRRC2C, HSP90B1, SEMA6D, FTH1, NUCKS1, ARPP19, REL, NR3C1, B4GALT5, CDC42SE2, CARNMT1, EEF1D, CSF1, EMC7, HIP1R, ADAMTS9, TTC32, METRNL, EGLN1, PCDH17, PDGFB, ARMCX2, MICAL2, HMGCR, KLF10, LIMK2, MBNL1, MZT1, GBP1, ST6GAL1, SOX13, C6orf62, MN1, GLS, TNRC6C, ZFP36L1, CCRL2, BRK1, ARHGEF3, HBEGF, HSPA12B, CCDC85A, AKIRIN2, SLC40A1, AMOTL1, SNCAIP, BMP4, CCL2, ZNF438, FGF18, FAM221A, AQP1, ARHGAP28, PRKACB, COPS8, ENC1, FBXO32, ZBTB21, RHOB, DDX52, SRSF7, MEDAG, NHSL2, MOBP, ARL4C, FAT1, RERE, TGFBR3, CDK2AP2, DUSP5, USP54, ARHGAP18, DHX29, TAF9B, SORBS1, FAS, AJUBA, NET1, UBE2I, SERTAD4, MEF2C, NCK1, SYDE2, SPRY1, MRPL57, HIVEP1, BCL6B, ADH5, GNE, DYNC1LI2, IDI1, MMP16, NRCAM, PALMD, SDAD1, DDX5, PGM2L1, ZMIZ1, GNAI3, ACER3, TET1, HMOX2, TCP11L1, THBS1, CD69, ANGPT2, LAYN, RASIP1, FAM117A, STEAP1B, EZR, YPEL2, RPAIN, MALL, TWF1, TMTC1, HHEX, PRR15, IFFO2, MRPS15, RPS27L, KLHDC10, SHISA2, METTL9, RNF41, CXCL1, S1PR3, GPCPD1, SECISBP2L, LIPG, ITPR1, FAM91A1, DDIT4, SNRPE, PTGS2, RASGEF1A, BICD1, HTR2B, ENAH, RGCC, FBXL5, APOLD1, MAP1B, EME1, PTER, PIEZO1, TXN, ABCG1, CAPZA2, CX3CL1, HOXD1, PTPRR, PLIN2, PDGFA, PHLDA2, TGFB2, SLC25A30, PPP1R13L, PRSS23, RPS11, INSIG2, SOX4, NDRG1, MTHFD2, VDAC3, MMP28, EXOC5, MAFB, C11orf96, ATAD2, PDP1, DCAF12L1, DKK2, KLF4, LCORL, TRAPPC11, CHIC2, TTBK2, EBF3, DNAJC1, FOXN3, APLP2, FOXP1, NUAK1, SYNC, TUBB2A, VGLL3, ZBTB18, IER5, GIMAP4, NAP1L5, MAFK, VEGFA, SRXN1, GCH1, PRCP, RC3H2, BAMBI, GOLGA2, RBM18, PDLIM4, FBXL20, GNAQ, PIK3R3, GIMAP1, NFIB, SPTLC2, TMEM200A, ATP11A, GGCX, CD200, TMEM87A, TCEAL7, DUSP4, FRMD6, TLE4, GATA6, BCL2L11, ALG5, INHBC, RIT1, RPL38, CARD10, GCNT2, FASN, ABL2, CXCL2, OAS1, ARL2BP, FBXO11, TNFAIP3, SEMA3F, APLN, LHX6, MLKL, USP31, PLSCR4, LMO2, SPTBN1, CSNK2A2, PKD2, TCF4, EPHA4, PFKFB3, PPP1R16B, QTRT2, BDNF, MAFF, GIMAP8, AGPS, NEXN, TRIB1, PRR5L, ID1, UBR4, PANK2, IER5L, JAG1, MEOX2, LRRC1, RAB2A, PTCH1, ACKR3, TMEM50B, PNP, PRICKLE2, RHOU, EVA1A, MAGT1, MAP3K1, NEDD9, MAST4, GPR146, BNC2, ARHGEF28, LRRC34, YBX3, SLCO2A1, CXCR4, RARB, GIMAP6, CALML4, BOLA2, RHEB, ISG20, EVA1C, SLC16A1, ANKRD1, HMOX1, MCTP1, RAPH1, FRMD3, MTMR10, EMP1, LDLR, PTGIS, BTG1, RNF144A, GIMAP7, PTX3, CITED2, PLPP3, SOX18, RBBP6, MERTK, ELOVL6, PIM3, ABCC10, BCAR3, AKAP13, PIK3C2B, EXOC6, ANKRD55, TNS1, JUN, SLC25A13, EFEMP1, RAPGEF5, ACER2, FGF2, SHE, GMCL1, SPRY2, RPL14, ARHGAP20, TMEM170B, RNASEL, PSAT1, IER2, PPM1K, RPLP2, NRP2, OGFRL1, STON1, EXT1, GADD45B, TRIB3, TGFBRAP1, FAM76B, PM20D2, ZCCHC24, GPRC5A, RAB11A, FAR1, DACH1, CDH11, YPEL3, ART4, LFNG, RGS3, TSC22D1, CH25H, RNF145, AFF1, CHST11, ARHGAP17, TMEFF2, IRF2BPL, C6orf136, LPCAT1, SLC7A5, LYN, CCM2L, ITGA2, N4BP2L1, ST3GAL5, RAP2B, SH2B3, PRPS2, CDIP1, HS3ST1, AKIRIN1, IRAK2, INHBA, STX7, BEND7, MEF2A, CLCN3, FGD4, KLHL6, PDE7B, KICS2, AHNAK2, MPZL2, IFIT1, BMP2, THBD, VEPH1, CXCL8, TIPARP, UTP18, DHCR24, ZNF366, CXADR, SAR1A, FOXO1, GJA5, FLRT3, ZSCAN31, DKK1, ESM1, ATP6V0E1, FNBP1, CDK1, RAB11FIP1, RASSF3, RPL27A, PLAU, ARRDC3, IER3, SLC7A1, SLC35E4, MKNK2, SEC14L1, WASF3, HEY1, EIF5B, BACH2, SUCLG2, PCGF5, IRS2, PTGR3, SLC2A3, ITGBL1, MDM2, DKK3, PLEKHG1, XAF1, PLLP, ACKR4, TNFRSF10C, MEGF9, TBX1, ZNF395, OCLN, KCNJ2, WAC, PGK1, TNIK, ZBTB16, PLEKHH1, PURG, LIN7A, PMEPA1, AGO4, PTPN12, PGF, TNFSF15, LRCH1, NOLC1, FILIP1, MCL1, HSPA9, RFC5, ATOSA, ANGPTL4, KRT19, IL6R, RALGDS, PSD3, E2F8, IFIT2, RGS2, PDE4B, CMTM8, DIDO1, DAAM1, PPP1R3B, GPAT3, SMAD1, PPIL1, ANKRD13C, SRPRB, PDK4, PDE1C, SATB1, EEIG2, PPM1B, RNF125, PHF10, BGN, LNX1, SNN, SOX17, KLF2, INAFM2, RFX2, WHAMM, RGL1, TMEM245, TRIM14, DOK5, LYPD6, GALNT15, SAMD4A, IER3IP1, PPFIBP2, RAB32, SETBP1, ARHGEF11, MCM9, ADAMTS18, FHL2, SH3BP4, CYB5D1, SAP30L, B3GNT7, PCDH10, TNFSF18, TMEM243, TFG, FBXO42, SMAD6, EDN1, FLT1, TNFRSF10A, KLF11
